Paper: PMC6942044
Source: Rummagene, which extracts columns of genes from supplementary tables. Genes are given as human symbols even where the study used another organism, and not in the table's order.

Column: supp_gad.331231.119_Supplemental_Tables_S1-S7_.xlsx-Sup_Table_S1-Supplemental_Table_S1_AP-MS_datasets_for_BRD_proteins_networks; supp_gad.331231.119_Supplemental_Tables_S1-S7_.xlsx-Sup_Table_S2-Supplemental_Table_S2_List_of_BRD_proteins_interactors
Caption: Supplemental Material
Genes (24): BRD4 TRIM33 BRD2 SP140 EP300 KAT2A BRWD3 BAZ1B TAF1 BRPF3 BRD3 BRD8 ZMYND8 PHIP SMARCA2 KAT2B TRIM66 TRIM28 BRD1 SP100 BRD9 SP110 TRIM24 CECR2

Column: supp_gad.331231.119_Supplemental_Tables_S1-S7_.xlsx-Sup_Table_S2-Unnamed_1
Caption: Supplemental Material
Genes (1106): FAM120A EHMT2 BTBD18 NKAP USP36 RARS2 MARK4 SYT7 MAZ RIC8A CECR2 CIBAR1 ZNF526 AHR SOWAHC TRABD NPM1 ZNF589 C1orf226 VPS53 CHAF1B WDR48 C5orf22 POM121C SULF2 ANKRD17 MSI1 DPM1 UBR5 TRAF3IP3 ARID1A PASK PEX5 INTS10 TCF12 SMARCA2 NOLC1 MAP2K7 SIPA1 VAV1 MTR SART1 SP110 ARHGAP10 PLD1 TAF6 LRP4 PRPF40B ERBB2 GPT BCL7C SLC25A13 CCNB3 CRYBG3 TUBGCP2 KDM5C BCAS2 PIP4K2A MDM2 APBA2 AHCTF1 ARHGEF40 SMARCA1 ZNF469 TFDP2 SMARCE1 ARHGEF33 KAT6A ITGA3 CHD9 SUN2 GPATCH4 UCKL1 SPOP DPF2 CREBBP PTPN14 CBX1 FOXP2 C2CD5 FCSK TF ZNF827 ERC1 TEP1 SLC16A1 BCL7B TBX3 SCEL SCRIB HMCN2 ZNHIT6 CLMP SAP30L C12orf43 SKIL TRIP4 BRD4 RCN1 SAP30 HELZ PHF2 GTF2H1 STK39 LZTS2 SEZ6L SLC25A22 ISY1 SCN5A TIMM50 RBBP6 SREK1 MTIF2 POLR2C TAF3 USP34 ABCA12 ZKSCAN2 TAF9B HECTD3 VPS50 TTC28 MMS19 BCOR DAP3 CACTIN TFPT FANCD2 IFT140 TSPYL1 KIF20A NEURL1 GFOD1 BCL11B MBD3 QSOX2 BRPF3 ARAF TAF9 SACK1H HMG20B KPNA6 CEP170B YTHDC2 NELL2 ZNF460 YEATS4 IL12RB2 GSE1 H1-4 PCMTD1 PIK3R2 EDEM3 ZNF219 MTO1 CRACR2B RAB4A RHOBTB3 UACA REPIN1 MRGBP UTP25 ARRDC4 RAF1 SAP130 YME1L1 IRAK1 TOP1 ZBTB9 TAF2 H1-10 FTSJ3 TRIML1 DIAPH1 SMARCC2 XRN1 POLRMT CTCF MEPCE CDKN2A MCRS1 RFC3 INTS14 CBX3 U2AF2 SUCLG1 PIP4K2C BRDT PDZRN3 C1orf50 PEX1 MTPAP PWWP2B WDR26 ZNF829 LPCAT4 POGK ACTL7A DCDC1 SEC16A PKP2 ZFP1 PNPLA6 HACL2 ACOT8 ARAP2 RB1 EML5 AOX1 ZIC2 TBK1 DCAF6 BACH2 H2AX ZNF318 ARHGAP23 POLR2A RPP38 ARID1B SCO1 ZBTB10 SKI PER1 HAUS5 C16orf96 CCNL2 PTMA FAT3 PHLDB2 TBX2 ZMYND8 ARHGAP33 SPTLC1 PARD3 ARSB LCOR PDLIM2 MECOM AURKC UBE2R2 POLR1G CDH16 MLH3 GPATCH2 LPCAT1 TDRKH ADNP2 TAF4B FOXL2NB MECP2 OPA1 PHF21A CKAP4 JAZF1 ZNF740 FBRS ZKSCAN5 ZC3H15 ANKRD2 UNC80 PNMA2 DROSHA TADA2B DNASE2B FOXC1 CYLD ZNF324 ANKRD28 SETSIP SURF6 ZNF687 DNAJB6 CHD4 SETD5 RERE TAF1 INO80D ATXN7L2 MMP21 KNL1 SS18 SLC25A12 VAX2 BPIFB1 CDC27 TIMM23 EHMT1 ZZZ3 SETDB1 RTL9 TAF12 P3H3 LRP1 NTPCR ERCC2 HNRNPM TUBB6 ADGRL2 LZTR1 HMGXB4 ATXN7L3 INTU VPS52 AP3S1 SENP7 SRP14 AGBL1 PELO TUFM ZNF461 ASS1 PDHX SKP1 AGO3 PJA2 ZC3H4 ZNF281 TNFRSF10B NSRP1 ATXN7 DSC2 FBLL1 PRKD2 ATXN7L1 RSBN1 WWP1 SORL1 ATP2C1 AURKB TAF4 NOS1AP IL21R CDH15 TCTN2 IQSEC1 ARID2 RAD18 SKIC2 RNF43 DCAF1 WEE1 ERBB4 TPRN HTRA1 TPM3 HLCS RBM7 SLC39A7 ANKRD54 INO80C YWHAH TSSK4 SAP30BP YEATS2 USP7 KANK2 SPMIP10 PIP4K2B ZMYND11 SNAP29 CEP295 CBY2 PML GATAD2B GAS7 FBXO5 BEND3 SMARCA4 TMEM165 MAX BRWD3 FIP1L1 H4C1 OBSL1 TCP11L1 WDR62 ZNRF3 TRIM56 FBL PDCL TRIM27 RCOR3 ARID4B MBD2 CUL4B VCP TOP2A RSRC2 MTA3 NAT10 FXR2 ITM2C MYO1C ASB11 NKRF ZNF212 WRAP73 LGALS3BP RAI1 WDR20 TRIP13 IYD ZC3H3 TAF13 WDR72 DVL2 SIPA1L2 AKAP17A TCF7L1 CDK8 SGF29 KLHL21 ERF KPNA3 PCM1 HAX1 BRD8 RBL1 ATAD5 INO80B PRPF3 CIAO2B DPF3 KSR1 HLA-DRA PPFIA3 FXR1 OGT TFDP1 SMARCD3 PRSS56 WDR13 RACK1 EAF1 ACTR5 DNAJB11 ADCY6 MSH6 FAM120C SMARCAD1 H2AC21 TRRAP ZFHX3 ENPP6 CHD5 TAF11 MCM8 BACC1 GAS6 MFAP1 SIPA1L1 AMBN VPS72 TAF6L NIN ANAPC5 FBF1 ANAPC4 ADAMTS1 NBN WDR37 ZFP91 PLEKHN1 ARGLU1 GALK1 CDK9 KIF7 PCID2 ZNF146 RAB11FIP5 EMILIN3 SETD2 CSNK2A2 DDX24 VEZT ELL3 ZNF8 MAP1A CALML6 ZNF362 TLCD3A ZMYM3 USP54 FEZF2 MTA1 FAM53C SCML1 RCOR2 MYEF2 COQ8B ZCCHC8 HPN CERK CADPS SIN3A RALGAPA2 IDH3B DNA2 UNC5D RAD51AP1 THADA BAHCC1 INO80 SQSTM1 TCOF1 HDAC2 LBX1 RPTOR SLC35G1 NPM3 ZNF771 CLPX GINS3 UCK2 YBEY SAT1 TSG101 OAS3 WRNIP1 EIF4ENIF1 DNTTIP2 ZNF579 ENTR1 GATA4 SMARCC1 IGF2BP2 ANAPC10 ZNF518A WIZ AFG2B ATN1 SRPK2 ZBTB21 RAPGEF2 GPX1 TAF10 ING5 AFG2A ITCH NAA35 DICER1 EPB41L3 ZNF610 DGKE CHMP2A ALPL GCDH CHTOP EVI5L KAT6B ZC3H18 ASH1L CCNT1 TBC1D10B SENP1 SRP9 NID2 SLIT2 TELO2 CTNNBL1 NUBPL CUL4A LRRC8B GATAD2A NFKBIL1 ACTL8 DDX52 HTATIP2 MTHFR SPAM1 USP11 ACY1 JPH1 TUBGCP6 TMX3 PHF8 PRP4K VPS51 FHL3 GGCX BCR SH3BP2 PSD ATXN1 ZDHHC13 SUGP2 FIBP BRMS1L ZNF646 C2CD2L BPTF MLKL SKIC3 MAPT DRG1 RAB11FIP1 CLCNKA ENKD1 PPP2R5E VPS4A FBXL6 P3H4 ARHGAP4 PCSK6 TRMT2A KEAP1 AGTPBP1 SQOR WWC1 SMARCB1 OSMR TTC39A ZNF24 INTS11 SUPT20H ING3 INO80E TIGD5 TRIP6 SRRM2 ZNF768 PRPF4 BICRAL PRPF40A FOXK1 XIAP ANKRD52 IL16 GOPC SIGLEC1 PDCD2L SCO2 PPP6R1 BUD13 OSM CLSPN FLOT2 TARBP2 TTC27 BRD1 CDC23 JMJD6 MAIP1 EARS2 TMOD3 MAST2 GJD4 GNL3 VANGL1 H1-2 TBP RASAL3 PPP2R2A CEP170 SUPT16H NSMCE1 MALT1 BRCA1 GRB2 BICRA LTN1 TOPORS PPFIA1 GCAT SPATC1L PNMA1 CAVIN1 SGPL1 CMC1 H3-3A FBRSL1 BAG2 TIMM21 TC2N RSBN1L KIAA1671 COQ8A SMG7 ACTL6B MBD1 JAK1 PEX6 SSRP1 APP RBBP4 CHD8 DBT PRRC2B AKAP8L WDR6 TRIM33 ZBTB7A PADI2 DDX41 TNRC6B RPAP2 TUBG1 MRE11 ESRRA FOXA1 CIZ1 ADH4 RUVBL2 KMT5B CUL7 MTCL2 RCOR1 TTC7A GADD45GIP1 DCAF8 TAF1C DMAP1 ABHD8 FBN2 MGA LUZP1 IRX2 TANC2 SS18L1 CDA SDF4 TRIM24 NOL4 INTS6 SLC40A1 NCKAP5L SSX2IP RNF31 PLCXD1 TCHH SLC4A1 NAF1 NCOR2 HOXA10 RFC5 EBNA1BP2 DIMT1 C11orf16 LIMK2 RNASEH2A KNOP1 GARRE1 AKAP8 RMDN3 POLD1 ELF3 ITIH4 SH3TC1 SMARCA5 NOVA2 IGFBP1 ZNF43 DDB1 BRD2 CSNK2A2IP RIBC2 TRPS1 CUL9 SALL2 CAAP1 KAT14 SIRT5 SOWAHA MLH1 SUZ12 TADA1 CFAP36 RESF1 CSNK2B TENT2 QTRT2 BRD9 FOXP4 CDKAL1 ZBTB2 FAR1 AGO2 EPC2 RHOT1 ZNF608 ING4 ZBTB33 TRIM66 ACTR8 ARMC6 BAZ2A LRP2 PCCA GLI3 STUB1 GIGYF1 FAU FKBP8 DNAJA2 DIS3L ACTR6 LONRF3 MBTD1 SLC25A43 KDM1A PPP1R12A TEKT1 AFG3L2 KPNA1 ISLR2 SUPT3H DLG4 MLLT1 TRAF2 SNIP1 DNAJA1 POLR2E XPC ANGEL1 RAD50 H1-5 RICTOR MTA2 ANAPC7 ALMS1 DNAJA3 FMNL2 ABCA8 PIK3R3 NACC1 RHOT2 CSNK2A1 MTUS1 ANAPC1 DLAT NOL12 RNF213 ANKHD1 PKP4 ZNF592 SMARCD1 NIFK NUP188 RAE1 HMG20A SET NTAQ1 ERCC6 TRIM4 PAGE5 REV3L CPEB4 SLC5A11 ARG2 FMN2 BRD3 SLC25A19 SIK3 ZNF574 SLC35F3 CDK2AP1 BCL11A GPBAR1 SUPT7L NHERF2 FASTKD5 RALYL GTPBP4 PHF12 GRAP2 CSMD1 AMBRA1 ZNF618 TFAM IQCM YWHAE IRS2 ZNF512B DCAF7 HIC2 ECT2L ZFHX4 AFF4 SLC4A11 ASCC1 LGR4 ZNF536 TAF8 MEAF6 TAF5L RANBP9 AGAP3 TADA2A POGZ PCDH19 TOR1AIP2 TCF25 LYAR RFC2 RALY PTCD3 LBR TYW5 BRD7 SLAIN2 GNL3L FOXP1 PHRF1 PHIP METTL13 CDC42EP1 DNAJC10 GPR108 YY1 LARP4B LTK HSD11B1 LRIG3 SMARCD2 NUFIP1 SF3B3 POLDIP2 MAP7 PHLDA1 FMR1 DSG2 CIAO1 ATAD3B PHF10 NSD3 SV2A E2F2 BAG4 KIAA1549 LUC7L2 TNFSF13B LARP7 MACROH2A1 INTS13 CBX5 SOS1 ACAD11 DDX47 NEDD8 FIZ1 DCAF16 POLR1E RSF1 SCAF1 ADCY9 OR8H2 ASPM CHPF2 PIK3R1 MACROH2A2 EZH1 ANKS3 ADAM17 SEMG1 NT5DC2 LAMB1 TSPYL2 ZNF629 NUP107 CHAMP1 RFC4 BCL7A MCC RREB1 SRSF9 MACF1 TSR3 TES TP53 OSBPL3 HDAC6 ZNF148 FAT1 PHF5A BIRC2 RNH1 ACTL6A KAT5 NFRKB KIF18B SRRM1 TRAF7 CAPRIN2 SIRT1 NET1 TRAFD1 ALG13 ZNF316 PANK4 NSD2 BRPF1 VWA8 CALU DDX18 CLSTN2 TP73 ZNF609 DHRS7B DHPS ZFP82 CLU PBRM1 PRDM5 SUDS3 TUBGCP5 KDM5A CBX4 KAT7 MON2 TANC1 SLC25A11 ASCC3 ABCA7 CHEK1 MTHFD2 MORF4L1 PATZ1 SRCAP PARS2 ARL6IP4 CHAF1A WDFY3 LSG1 PRDM16 THRA C5orf15 WAPL SON FECH C1orf35 KDM1B MCTP1 MORF4L2 RBBP7 DCAF5 CMAS SFXN2 PPP2R5A BOD1L2 VLDLR PPIH HOXA9 BRWD1 NOTCH2 DPF1 SCAPER PROX1 MYL6 TIMM17B EPC1 XYLB RBM25 CENPB BMPR1A TMEM59L PGAM5 USP22 MCM3AP SLFN11 SIRPB1 ZZEF1 TNRC6A SFSWAP C10orf71 ARK2N RNPS1 SUPT4H1 GTPBP2 MYC SAMD1 TADA3 NDUFS7 LDLR TYK2 MAP7D1 ATP7B TAF5 POLR2B ZSWIM8 TAF7L CDC16 ZNF711 EP400 TAF7 BCKDHA WDTC1 VANGL2 HDAC1 CAV1 SETDB2 LTBP4 DHX34 L1TD1 TUBGCP3 GNL2 BCKDHB CHD3 LRRC41 CRNN DDX56 P4HA1 FGB PRR3 INPP5K RCN2 TUT4

Column: supp_gad.331231.119_Supplemental_Tables_S1-S7_.xlsx-Sup_Table_S3-Supplemental_Table_S3_Information_for_BRD_genes_used_in_this_study
Caption: Supplemental Material
Genes (40): BRDT BRD2 SP110 SP140 ASH1L PBRM1 BRPF3 KAT2A ATAD2B KMT2A TRIM66 TAF1 CECR2 PHIP ATAD2 BAZ1B KAT2B TRIM24 BAZ2B BAZ1A BRD4 BRWD3 BPTF TRIM28 ZMYND11 SP100 BRD8 BAZ2A EP300 CREBBP SMARCA4 ZMYND8 BRD9 BRD7 SMARCA2 TRIM33 BRPF1 BRD1 BRD3 BRWD1

Column: supp_gad.331231.119_Supplemental_Tables_S1-S7_.xlsx-Sup_Table_S4-Supplemental_Table_S4_siRNAs_used_in_this_study
Caption: Supplemental Material
Genes (36): TRIM24 BRD3 SMARCA4 CECR2 BAZ2B SP110 TAF1 BRWD1 ZMYND11 BAZ1B BRPF3 SMARCA2 BRD7 BRD2 BRD1 BRDT BAZ1A BRWD3 TDP2 BRPF1 TRIM28 TRIM66 SP140 ATAD2B BPTF ZMYND8 BAZ2A SP100 EP300 BRD4 BRD8 PHIP ASH1L BRD9 ATAD2 TRIM33
